Paper: PMC13723204
Source: Rummagene, which extracts columns of genes from supplementary tables. Genes are given as human symbols even where the study used another organism, and not in the table's order.

Column: CPZ1-6-0-s001.docx-3-Marker
Genes (5): THY1 CD4 PTPRC CD19 CD8A
